Paper: PMC11760981
Gene lists read by software from the paper's tables and supplementary files (Rummagene). Names were converted to human gene symbols, whatever the organism studied; row order is not kept.

Column: IID3-13-e70137-s007.csv--Matching_Attribute; IID3-13-e70137-s007.csv--name; IID3-13-e70137-s007.csv--shared_name
Genes (370): PHACTR4 CXXC5 MYADM ITGA7 CDKN1A SFT2D2 FUBP3 CD207 MXRA7 BCL11B ASAP2 ZNF157 DLGAP5 ENHO FBXW7 TAGLN2 GAS6 NOD1 VAV2 WNK2 TSHZ1 CTAG2 ZBTB38 RNF8 SCART1 TOX4 PAK4 UBFD1 GSC DUSP2 EPHB2 TARS3 DDAH2 TRIM35 MYO6 SBK1 PTPRS CCDC144A TMEM60 ZBED1 ADCY6 RAB11FIP5 HTR7 FLT1 CCNI2 TCF7L2 CYP4F3 DDX23 PLCB1 RASGRP1 USP31 ADAM12 EFR3A SCYL3 DAXX CRK SPNS3 TDRD7 EHD2 NUTM2D PTPRA TERF2IP NIPAL3 IFT70A PSD3 AGL DYNLT1 UBASH3A RABEP1 PPDPF CTDP1 PXMP2 SIGLEC1 POLR2J3 ZSCAN32 KIFC1 XPO7 RHD WNT2B P2RY1 TPH1 LIPT2 IL16 MAP3K8 TM9SF1 HLA-DQB1 PMEL ITK FTO GRAP ACSM3 CUX1 ZNF202 NRBP1 PZP LCMT2 PLAAT1 GTF2E1 TMEM176B ERG YIPF2 TTC33 MARK2 ZNF487 GPR37L1 RUFY2 G3BP1 MICA LRRFIP1 UVRAG GFRA2 MUC16 ELP2 IFI30 DDX28 SLC2A6 SYT11 TOP2A KCTD21 GXYLT1 CNOT11 HLCS ZNRF3 DAG1 TCP11L1 GRIN1 OGFOD2 PARD6A FHAD1 POTEM TNFRSF21 NFASC BNIP3 QRSL1 SCRN1 TESPA1 CHST12 KRT72 SYCE1 METTL18 HAS3 SFXN5 SPATA1 LIPE FLAD1 ZNF189 RPUSD4 ADGRE5 POMT2 HBEGF ZNF239 CHRFAM7A OSBPL3 CD209 PEX11G USP48 POLH SUDS3 CRMP1 RAB11FIP1 SSX2IP RGL3 MYCN PLCH2 DNAJB6 TMEM175 MCU SYT17 RASA4 ZNF701 SLFN5 PPM1L SYCP2L FAM120B KMT5A ZNF17 ADGRF3 NFIC VIL1 MBTPS2 NADK2 ODAD1 SKIC3 TMED6 PLCG2 TRMT61A ZNF563 SRRM5 COL5A3 C2orf92 TCF7 C6orf120 DNAJC16 CTU1 SPDYE18 IFFO2 ZNF607 STRN SERTAD3 PALLD USP45 RPS26 DDB1 ZNF45 MCPH1 FOLR2 TMEM266 SCO2 KIF2A LOXHD1 GFOD1 ASPDH TACC3 NFATC1 PMM2 SYTL2 GPBP1L1 KCNH3 ZCCHC14 KIR2DL1 PBX2 SPESP1 STIP1 NTN4 FOXK2 DRAP1 PEX5 UNC119B MYO15B LRIT3 USP54 ZNF439 CEP85 ZCCHC9 SGCD GGT5 KDF1 SMCO1 AMIGO1 MYPOP DEPTOR GDPD3 TMEM176A SIL1 EIF3J ZNF497 DNM1 NOMO3 PPP1R10 WDR5 PLLP TP53I11 FYN FBXO33 PROM1 DUSP16 GLB1L2 CCR7 CXXC4 RPL7L1 SLC4A10 P3H3 NAALAD2 NAP1L3 ZP3 C6orf47 SERPINH1 EXOC2 TNFRSF14 MIA3 PAK6 SLC1A4 C3 NFYB ZBTB4 ZBTB45 TSPAN32 NUP50 LIMK1 JADE2 ZNF197 PDE4DIP SLC12A3 AXIN1 TWNK P2RY8 DSC2 CNOT6 PCBP3 ZNF225 ZKSCAN4 PSME3IP1 RNASET2 OPHN1 ME1 NFE2L2 SERPING1 INTS6 PIK3R3 KIFBP ZNF253 ADAP2 TMUB2 IFT38 TSLIG3A MAN1A2 SPIN4 TRMT9B ZC3H8 ARL4C ZBTB2 VPS28 GNB3 LYNX1 SLC37A3 ABLIM1 ZNF541 PLA2G15 EXD3 RAD9B PACSIN1 PHLDB2 AARS1 PLCXD1 TRIP11 EPHA2 PLEKHG5 ANGPTL6 MED22 KLF16 SPATA2L NECTIN1 HIVEP2 OXSM SEZ6L PANX1 JAKMIP2 KIAA0040 PTMA AGAP6 TSPYL5 WIPF2 UBB ARPIN GARRE1 ZNF345 SPMIP8 RILP SH2D3C BCL9L TF ZNF850 ITPKB DMPK HHEX PPIL1 HAGHL ING2 PAX8 MBOAT1 ZNF449 SPDYE12 KRT73 ZNF420 CROCC2 LRFN4 LGI2 NUMA1 DBT PSPC1

Column: IID3-13-e70137-s003.csv--Matching_Attribute; IID3-13-e70137-s003.csv--name; IID3-13-e70137-s003.csv--shared_name
Genes (94): GPAT4 ATP1A4 SOX7 SULT1C4 GLP1R C14orf119 C1orf226 CHRM4 FAM110C RHOV ANO7 CLN8 POFUT2 APOBEC3B SHB HSFX2 SEMG1 SPRY2 RGPD1 MYCBPAP ERRFI1 ANLN ACOD1 BNIP5 LRRC25 CCM2L LAYN KIR2DL2 MN1 CCDC59 ZNF90 TUBB8 KIR2DS2 FZD6 RAB19 HLA-DQA2 ZNF93 CLDN12 MYRF APOBEC3A TIPE2 HBEGF LAMB3 GJB6 FBXL12 SEMA6B PI3 TUBB8B ID1 MAPK10 TNFRSF21 ZNF682 MET NOS1AP IQCE CASQ1 ACKR3 KRT5 E2F7 MST1R DOK6 HOXA5 CCNE2 PLS1 NECTIN4 BRIP1 HLA-DRB4 CLEC12B GRPEL1 PAQR5 SYN1 RNF34 CTH DUSP4 GCNT7 DDIT4L HSFX1 CD300H KCNJ10 RGPD2 CLEC12A JUNB FOSL1 TRIM69 KLF2 SAR1A NR4A3 GUCY2D SLC6A11 AKAP8 GNA14 FAP IER2 MCAM

Column: IID3-13-e70137-s013.xlsx-Sheet1-TOP2A
Genes (63): SPNS3 DLGAP5 CYP4F3 PLA2G15 LTBP1 PPDPF KIFC1 TNFRSF14 MELK HBEGF SLC1A4 TRIM58 HBA1 BPI KLF16 DRAP1 HBB TP53I11 SERPING1 BAMBI ZBTB38 XRRA1 GP9 YIPF2 CAV1 CCR7 KIF2A ENHO EFR3A CEP55 OLR1 KIF11 VPS28 CLEC10A HAGHL FOLR2 PARD6A SPATA2L RASA4 MCM10 ELOVL7 SIL1 GRAP XPO7 CDCA2 KCNH3 TRMT61A CDCA5 SLFN5 HLA-DQB1 TNFRSF21 TMEM175 ERG OGFOD2 CDC6 BIRC5 CDC20 SIGLEC1 RNASE1 ZBTB45 SLC2A6 FZD6 DEPDC1B

Column: IID3-13-e70137-s009.xlsx-Sheet1-CSCs
Genes (18): MCM10 SIL1 CYP4F3 CDC6 KIF11 SLFN5 TNFRSF14 TP53I11 KLF16 MELK TOP2A OGFOD2 HBEGF CDCA2 RNASE1 DEPDC1B GP9 CEP55

Column: IID3-13-e70137-s009.xlsx-Sheet1-CRCs
Genes (42): KIFC1 KIF2A TRMT61A HBA1 HAGHL CAV1 SPATA2L SIGLEC1 BIRC5 MCM10 VPS28 CDCA5 KIF11 TMEM175 TRIM58 KCNH3 PLA2G15 DLGAP5 SLC2A6 GP9 TNFRSF14 HBEGF SLFN5 CYP4F3 OLR1 XPO7 TP53I11 KLF16 OGFOD2 RNASE1 CDC20 CDCA2 TOP2A DEPDC1B ZBTB45 SIL1 YIPF2 SERPING1 PARD6A MELK CEP55 CDC6

Column: IID3-13-e70137-s009.xlsx-Sheet1-CXCs
Genes (41): TRIM58 HBEGF BPI BAMBI SIGLEC1 CEP55 MCM10 PPDPF PLA2G15 KIF2A CYP4F3 MELK KIFC1 TNFRSF14 DEPDC1B CDCA5 ZBTB45 DLGAP5 TP53I11 OGFOD2 KCNH3 KLF16 KIF11 CDCA2 FOLR2 CDC6 CLEC10A ERG OLR1 SLFN5 SERPING1 RNASE1 BIRC5 CDC20 SIL1 CAV1 TOP2A TMEM175 FZD6 ELOVL7 SPATA2L

Column: IID3-13-e70137-s009.xlsx-Sheet1-LCSCs
Genes (34): CDCA5 CAV1 SIL1 BPI CDC6 LTBP1 ZBTB38 TRMT61A TRIM58 CLEC10A DEPDC1B XRRA1 CDCA2 SLC2A6 TOP2A RNASE1 OGFOD2 BAMBI MELK ELOVL7 SPNS3 GP9 KIFC1 BIRC5 ENHO CEP55 HBA1 HLA-DQB1 MCM10 OLR1 HBB CDC20 FZD6 DLGAP5

Column: IID3-13-e70137-s009.xlsx-Sheet1-LCRCs
Genes (29): CLEC10A XRRA1 CDC6 CAV1 ZBTB38 CDCA2 DEPDC1B HLA-DQB1 BPI OGFOD2 TOP2A CEP55 BAMBI MCM10 HBA1 ELOVL7 OLR1 RNASE1 HBB FZD6 KIFC1 TRIM58 DLGAP5 MELK SIL1 CDC20 BIRC5 LTBP1 GP9

Column: IID3-13-e70137-s009.xlsx-Sheet1-LCXCs
Genes (24): FZD6 BIRC5 KIF2A CDC20 OGFOD2 CEP55 DEPDC1B CDCA2 ENHO CLEC10A CAV1 TRIM58 TNFRSF14 TRMT61A HLA-DQB1 HBA1 MELK SIL1 PLA2G15 XRRA1 TP53I11 SPNS3 BPI GP9
